Paper: PMC7859354
Gene lists read by software from the paper's tables and supplementary files (Rummagene). Names were converted to human gene symbols, whatever the organism studied; row order is not kept.

Column: fbioe-08-613621.nxml--Corresponding_antibody
Caption: CD29CD44CD90CD105CD14 (Clone:134620)CD34CD45CD79αMHCII
Genes (5): PTPRC, CD34, CD44, ITGB1, THY1
